Gene lists read by software from the paper's tables and supplementary files (Rummagene). Names were converted to human gene symbols, whatever the organism studied; row order is not kept.

Genes (6): CEBPG, CEBPB, CSF1R, CSF1, CD68, CCL2
Column: 41467_2022_33117_MOESM8_ESM.xlsx-Fig_1A-Unnamed_1

Paper: PMC9474882
